Paper: PMC12265139
Source: Rummagene, which extracts columns of genes from supplementary tables. Genes are given as human symbols even where the study used another organism, and not in the table's order.

Column: 12931_2025_Article_3320.nxml-Table_2-HGNC
Genes (16): ADCYAP1 AGER CD48 EPHA1 FASLG GZMA IFNGR1 IL12B IL16 LY9 NELL2 OMD ROBO1 SIRPB1 TNFRSF4 TPSAB1

Column: 12931_2025_3320_MOESM2_ESM.xlsx-TableS2_AGMS_fullregr-Unnamed_1
Genes (63): AGER AGRP BTN2A1 CCL21 CD160 CD200R1 CD22 CD244 CD4 CD48 CD58 CD6 CD79B CD83 CEP164 CNTNAP2 CRLF1 CXCL10 EGLN1 EPHA1 FASLG FCRL2 FCRL6 GAL GZMA GZMB HCLS1 IFNGR1 IL10RB IL12B IL15 IL16 IL1B IL1RN IL4R ITM2A KLRB1 KLRD1 KYNU LAIR1 LSP1 LTA LY9 MEPE NBN NCR1 NELL2 OMD OSCAR PARP1 PIK3AP1 PSMG3 REG4 ROBO1 SH2D1A SIGLEC10 SIRPB1 SLAMF7 TNFRSF13B TNFRSF13C TNFRSF4 TNFSF11 TPSAB1

Column: 12931_2025_3320_MOESM2_ESM.xlsx-TableS9_protRsWeights-Unnamed_1
Genes (124): ADGRE2 AGER AGRP ALDH3A1 ANGPTL4 ANXA11 AOC1 B4GALT1 CCL11 CCL17 CCL22 CCL23 CCL24 CCL28 CCL3 CCL7 CD48 CDON CDSN CHRDL1 CKMT1A CLEC4A CLEC4C CLEC4G CLSTN2 COL9A1 COLEC12 CRHBP CSF3 CST7 CTRC CTSC CTSO CXCL1 CXCL10 CXCL12 CXCL6 CXCL8 DBNL DNER DNPH1 EGF ENAH ENPP5 ERBB3 FABP9 FCAR FCRL3 FCRL6 FGF19 FGF2 FSTL3 GAL GMPR GZMB HGF HPCAL1 IFNG IFNLR1 IL10RA IL13 IL15RA IL16 IL17D IL18 IL1A IL1R2 IL24 IL2RB IL32 IL5RA ISM1 ITGB6 ITM2A KRT19 LAIR1 LAMA4 LAT LGALS9 LILRB4 LY75 LY9 MATN2 MLN MMP1 MMP10 NELL2 NFASC NTF3 OMD OSCAR OSM PAPPA PARP1 PDGFB PGF PLAUR PNLIPRP2 PRDX5 PSPN PTH1R PTPN6 REG4 ROBO1 SCGN SELPLG SERPINB8 SHMT1 SIGLEC1 SLAMF7 SMOC2 SMPDL3A SPON1 SULT2A1 TANK TIMP3 TNF TNFRSF11B TNFRSF14 TNFRSF4 TNFSF11 TNFSF12 TPSAB1 TREM2
